Paper: PMC5596383
Gene lists read by software from the paper's tables and supplementary files (Rummagene). Names were converted to human gene symbols, whatever the organism studied; row order is not kept.

Column: bcj201772x1.docx-0-Gen
Caption: Click here for additional data file
Genes (250): ABCB4, TAS2R10, KIT, TP53, CDH9, TRANK1, SLC27A1, GPR6, ASTN2, SCN7A, TBX22, DENND6B, GABRA3, STARD9, RGS1, KDM3B, UCMA, SLC6A8, SAXO1, KDM5C, SRP54, TBCD, STEAP1, GLRA1, KIAA0319L, SPTBN5, MAGEE1, LRP4, BHLHE22, CAD, PCNT, MMP3, CEP170B, SPMIP5, MEP1A, ERBB3, POLR2F, NRBP1, SGSM1, PATZ1, CFAP46, UBE2A, C17orf107, OSBPL10, OR4C6, AJAP1, ROBO1, ZNF469, PRDM6, KRTAP4-2, RNPC3, RYR3, KRT4, B3GNT6, PTPRD, SUN1, MCM8, RGS22, ENTPD2, IGFN1, HDAC9, NTSR1, RARB, DSCAML1, VWF, EHF, PAPOLA, GRM6, MDN1, PCDHGB3, DDX53, FAM135B, SIK1, MALRD1, TCHH, SETBP1, DDX23, CRYGN, DLGAP2, SYCP2L, MYO5A, GLOD4, TGFBRAP1, SHROOM3, FAM149A, FARP2, GPATCH8, ZNF324, OR2T4, SACK1F, COPA, ANKRD52, ETAA1, SLC35F5, IGLL5, ST6GALNAC6, NRP1, KNL1, MYO18A, LPCAT1, FEZF1, NCKAP5, AVPR1B, NDST3, FLT4, SDK1, ADGRF5, ERCC4, NCOA2, MUSK, MCF2L2, TRIM62, AP3B2, GOT2, BLTP2, ZC3H12B, ADAMTS9, TCEAL2, ITIH2, CXorf65, MCHR2, WDR93, SPATA17, SPEG, MMAA, ASXL3, PIM1, SLC9A3, CCDC88A, L1TD1, PLEKHA7, PRDM1, TGFA, FAT4, CCNA1, LRATD1, LILRB4, C6orf141, GLIS3, PPL, UNC13C, UNC13B, HIVEP1, TEX29, MLLT3, SLC13A1, IMPA1, PHB1, IGSF1, PCLO, CRISPLD1, TBL1XR1, DSG2, MCEMP1, PRKD1, SOX1, NGRN, POTEC, FBN3, FRYL, KDM4C, GRIPAP1, ZNF385D, JMJD6, PAX5, ENAH, ZFHX4, PLPPR3, TDRD6, EIF4G3, OR4N4, CTNNA3, SPEF2, AMER1, LIN54, DRP2, DCHS2, JARID2, AGPAT4, CDH7, UNC93B1, MT-ND5, SI, PCDH20, CLPB, MPEG1, ARID1A, BCCIP, SPHKAP, SHANK2, ADAMTS2, CNTNAP2, KCNJ1, UGT3A1, PCDHA3, ACTN1, MELK, GRM3, FNBP4, SLITRK3, SEMA6D, TTLL2, PER3, MED13, SPAG17, KMT2D, SEL1L2, NOS3, TYRO3, ERAP2, PSG9, BGN, OR4K5, FAM209A, DSC3, HOXA3, OR5AS1, FSD1, UBR7, KTN1, SLITRK4, PKHD1, GPC5, KDM1B, ADAMTS16, KHSRP, NSMF, CIMAP1B, IRF2BP2, CMYA5, NEK4, SIAH2, VSIG10L, KLF17, CAPN13, KALRN, BTG1, DNAH7, ZNF565, CRY2, ZMYM2, HNF1B, SEMA3G, FREM1, TJP3, ZNF84, OR5M9, TRPM3, CHST2, ZNF181
